Paper: PMC4693960
Source: Rummagene, which extracts columns of genes from supplementary tables. Genes are given as human symbols even where the study used another organism, and not in the table's order.

Column: v1.xml-Table_1-A_α_subunits_Brackenbury_2012_Goldin_et_al_2000
Genes (8): SCN10A, SCN4A, SCN5A, SCN2A, SCN3A, SCN1A, SCN9A, SCN8A

Column: v1.xml-Table_1-Unnamed_1
Genes (9): SCN1A, SCN5A, SCN2A, SCN11A, SCN10A, SCN8A, SCN3A, SCN9A, SCN4A
